Source: Rummagene, which extracts columns of genes from supplementary tables. Genes are given as human symbols even where the study used another organism, and not in the table's order.

Genes (5): GAPDH, RCC1, TEDC2, TIMCC, UBE2T
Column: peerj-12-18310-s006.xlsx-RAW_DATA-Target_genes

Paper: PMC11569783
